Paper: PMC5563947
Gene lists read by software from the paper's tables and supplementary files (Rummagene). Names were converted to human gene symbols, whatever the organism studied; row order is not kept.

Column: bjc2017156a.nxml--Gene
Caption: database. The median follow-up period was 120 months. The clinical data are provided in **Table 1**  Primers Used for the Real-Time qRT-PCRaANGPT2CXCR4CXCR7EGFRERKGAPDHGROαIGF1RmTORSTAT3THBS1VEGFAWAVE3
Genes (10): ACKR3, ANGPT2, CXCR4, EGFR, GAPDH, IGF1R, STAT3, THBS1, VEGFA, WASF3
